Source: Rummagene, which extracts columns of genes from supplementary tables. Genes are given as human symbols even where the study used another organism, and not in the table's order.

Genes (88): ALX1, AR, ARID5B, ATF2, BACH2, CEBPA, CEBPZ, CRX, CUX1, DLX4, EGR4, ELL3, EN1, EP300, ESR1, ETS1, FOXD1, FOXF2, FOXI1, FOXJ2, FOXL1, FOXO1, FOXO4, GATA1, GATA2, GATA3, GATA6, GFI1, HES1, HIF1A, HNF1A, HOXA9, HSF1, HSF2, IKZF1, IRF4, IRF7, JUN, KLF12, KLF15, LHX3, MEIS1, MERTK, MSX1, MYB, MYCN, MYOD1, MYT1L, MZF1, NFATC2, NFE2L1, NFIL3, NFKB2, NFYA, NME2, NR3C1, PAX4, PBX1, POU1F1, POU2F1, POU2F2, POU3F1, POU3F2, POU6F1, PPARG, REST, RHOH, ROR1, RREB1, SOX9, SP1, SP3, SREBF1, STAT3, TAL1, TBP, TCF3, TEF, TERF2IP, TFAP2A, TFDP1, TGIF1, TP53, USF1, USF2, WT1, ZBTB10, ZEB1
Column: NIHMS959888-supplement-1.xlsx-Sheet2-Unnamed_0
Caption: among the gene targets that, when silenced, significantly reduced RCH-ACV cell viability (Figure 1A, **Supplementary Table 1**)

Genes (91): ASH1L, BRCC3, CARM1, CDY1, CDY1B, CDYL, DOT1L, DTX3L, EHMT1, EHMT2, EZH1, EZH2, GTF3C4, HAT1, HDAC1, HDAC3, HDAC8, HDAC9, JMJD1C, JMJD6, KAT5, KAT6A, KAT7, KAT8, KDM1A, KDM1B, KDM2A, KDM2B, KDM3A, KDM3B, KDM4A, KDM4B, KDM4C, KDM4D, KDM4E, KDM5A, KDM5B, KDM5C, KDM5D, KDM6A, KDM6B, KDM7A, KDM8, KMT2A, KMT2C, KMT2E, KMT5A, KMT5B, KMT5C, MYSM1, NSD1, NSD2, NSD3, PHF2, PHF8, PRDM16, PRDM2, PRDM6, PRDM8, PRDM9, PRMT1, PRMT2, PRMT5, PRMT6, PRMT7, RBX1, RING1, RNF168, RNF2, RNF20, RNF40, RNF8, ROR1, SETD1A, SETD1B, SETD2, SETD7, SETDB1, SETDB2, SETMAR, SIRT1, SIRT2, SIRT3, SIRT6, SMYD1, SMYD2, SMYD3, SUV39H1, SUV39H2, UBR2, UHRF1
Column: NIHMS959888-supplement-1.xlsx-Sheet2-Unnamed_8
Caption: among the gene targets that, when silenced, significantly reduced RCH-ACV cell viability (Figure 1A, **Supplementary Table 1**)

Genes (6): ALDOA, DSG1, MCM5, NPM1, SRSF3, XRCC6
Column: nihms959888.nxml--Protein
Caption: an interesting candidate, given its ability to shuttle between the nucleus and cytoplasm (50) (**Table 1**)  Candidate UHRF1-ROR1 intermediariesWhole cell lysates from t(1;19) pre-B-ALL cell lines (Kasumi-2 and RCH-ACV) were incubated with a ROR1-specific, UHRF1-specific antibody or an isotype matched control. Protein names, UniProt accession number, and corrected MS/MS spectral counts are shown for each identified proteinALDOADSG1ENPLIMA1MCM5NPMSRSF3XRCC6

Paper: PMC6150818
